Gene lists read by software from the paper's tables and supplementary files (Rummagene). Names were converted to human gene symbols, whatever the organism studied; row order is not kept.

Genes (26): DNMT1 DNMT3B DYSF GAPDH ICAM1 IL1B MT-ATP6 MT-ATP8 MT-CO1 MT-CO2 MT-CO3 MT-CYB MT-ND1 MT-ND2 MT-ND3 MT-ND4 MT-ND4L MT-ND5 MT-ND6 POLG SOD1 TET1 TET2 TET3 TFAM TLR4
Column: fcvm-09-1021909.nxml--Gene
Caption: RNA using real-time PCR analysis. The primer sequence of the gene is given in **Table 1**  Primer sequence details: The forward and reverse primer sequences of the genes used for real-time PCR analysis are presentedGAPDHDNMT1DNMT 3ADNMT3BTET1TET2TET3Casp9Casp3Casp7PARPDYSFIL1BTLR4ICAM1MyD88POLGPGC 1αTFAMND1CYTBND6ND5ND4LND3COX3ATP6ATP8COX2COX1ND2ND4SOD1CatalaseGpx1NFKB

Paper: PMC9554207
